Paper: PMC5042863
Gene lists read by software from the paper's tables and supplementary files (Rummagene). Names were converted to human gene symbols, whatever the organism studied; row order is not kept.

Column: NIHMS810971-supplement-3.xlsx-sT04_Stage_4-Supplementary_Table_4_Meta-analysis_stage_4_results; NIHMS810971-supplement-3.xlsx-sT05_UKB-Supplementary_Table_5_UK-CardioMetabolic_consortium_validation
Caption: **Supplementary Tables 1-3**
Genes (13): ADAMTS9 CSNK1G3 DBH ELAVL3 FGD5 HIVEP3 INSR LRRC10B PNPT1 PSMD5 SETBP1 TRIM36 ZC3HC1

Column: NIHMS810971-supplement-3.xlsx-sT07_GCTA_2-Supplementary_Table_7_All_SNPs_selected_by_GCTA_as_independently_associated_with_SBP
Caption: **Supplementary Tables 1-3**
Genes (31): ADM ADRB1 AGT ARHGAP24 ATP2B1 CABCOCO1 CACNB2 CASZ1 CSNK1G3 EBF1 FGF5 GOSR2 HFE HIVEP3 JAG1 KCNK3 MAP4 MECOM PDE3A PIK3CG PLCD3 PLCE1 PLEKHA7 PSMD5 RSPO3 SETBP1 SH2B3 SIPA1 SLC39A8 SLC4A7 SYNPO2L

Column: NIHMS810971-supplement-3.xlsx-sT07_GCTA_2-Unnamed_16
Caption: **Supplementary Tables 1-3**
Genes (51): ADM ADRB1 AGT ARHGAP24 ARHGAP42 ATG7 ATP2B1 BAG6 CABCOCO1 CACNB2 CASZ1 CDC25A CLCN6 CNNM2 CSK EBF1 FES FGD5 FGF5 FIGN GOSR2 GRB14 HIVEP3 HOXA13 JAG1 KCNK3 LSP1 MAP9 MECOM MOV10 MSRA MTHFR NMT1 NPR3 PDE3A PIK3CG PLCE1 PLEKHA7 PRDM6 PSMD5 RSPO3 SH2B3 SIPA1 SLC39A8 SLC4A7 SOX6 SWAP70 SYNPO2L WNT2B ZNF318 ZNF831

Column: NIHMS810971-supplement-3.xlsx-sT07_GCTA_2-Unnamed_33
Caption: **Supplementary Tables 1-3**
Genes (50): ADM ADRB1 AGT ARHGAP24 ARHGAP42 ATG7 ATP2B1 CABCOCO1 CACNB2 CASZ1 CDC25A CLCN6 CNNM2 CSK EBF1 FES FGD5 FGF5 FIGN GOSR2 GRB14 HIVEP3 HOXA13 JAG1 KCNK3 LSP1 MAP9 MECOM MOV10 MSRA MTHFR NMT1 NPR3 PDE3A PIK3CG PLCE1 PLEKHA7 PRDM6 PSMD5 RSPO3 SH2B3 SIPA1 SLC39A8 SLC4A7 SOX6 SWAP70 SYNPO2L WNT2B ZNF318 ZNF831

Column: NIHMS810971-supplement-3.xlsx-sT08_GCTA_3-Unnamed_16
Caption: **Supplementary Tables 1-3**
Genes (54): ADAMTS9 ADO ADRB1 AGT ARHGAP42 ATP2B1 CABCOCO1 CACNB2 CASZ1 CHST12 CLINT1 CSK CSNK1G3 DBH ELAVL3 EVX1 FES FGF5 FIGN GRB14 HLA-DQA1 HLA-DRA HOXA13 INSR JAG1 KCNK3 LSP1 MAP4 MDM4 MECOM MTHFR NPPA NPR3 NT5C2 PDE3A PLCE1 PLEKHA7 PLEKHG1 PPP4R3B RAPSN RSPO3 SBF2 SH2B3 SLC39A8 SLC4A7 SNRNP200 SOX6 SWAP70 SYT7 ULK4 WNT2B ZC3HC1 ZNF652 ZNF831

Column: NIHMS810971-supplement-3.xlsx-sT08_GCTA_3-Unnamed_33
Caption: **Supplementary Tables 1-3**
Genes (55): ADAMTS9 ADO ADRB1 AGT ARHGAP42 ATP2B1 CABCOCO1 CACNB2 CASZ1 CHST12 CLINT1 CSK CSNK1G3 DBH EBF1 ELAVL3 EVX1 FES FGF5 FIGN GRB14 HLA-DQA1 HOXA13 INSR JAG1 KCNK3 LSP1 MAP4 MDM4 MECOM MTHFR NPPA NPR3 NT5C2 PDE3A PLCE1 PLEKHA7 PLEKHG1 PPP4R3B RAPSN RSPO3 SBF2 SH2B3 SLC39A8 SLC4A7 SNRNP200 SOX6 SWAP70 SYT7 TRIM36 ULK4 WNT2B ZC3HC1 ZNF652 ZNF831

Column: NIHMS810971-supplement-3.xlsx-sT09_lit_indep_SNPs-Unnamed_1
Caption: **Supplementary Tables 1-3**
Genes (50): ADAMTS8 ADAMTS9 ADM ADRB1 AGT ARHGAP24 ATP2B1 CABCOCO1 CACNB2 CASZ1 CHIC2 CSNK1G3 DBH EBF1 ELAVL3 ENPEP FGD5 FGF5 GOSR2 HFE HIVEP3 INSR JAG1 KCNK3 LRRC10B MAP4 MDM4 MECOM NCAPH NOS3 PDE3A PIK3CG PLCD3 PLCE1 PLEKHA7 PLEKHG1 PNPT1 PSMD5 RSPO3 SETBP1 SH2B3 SIPA1 SLC39A8 SLC4A7 SYNPO2L TRIM36 ULK4 UMOD ZC3HC1 ZNF652

Column: NIHMS810971-supplement-3.xlsx-sT11_FineMappReg-Unnamed_5; NIHMS810971-supplement-3.xlsx-sT12_Credibly_causal_counts-Supplementary_Table_12_Ninety_nine_percent_credible_intervals_at_Cardio-MetaboChip_BP_fine_mapping_regions; NIHMS810971-supplement-3.xlsx-sT13_Credibly_causal_SNPs-Supplementary_Table_13_Ninety_nine_percent_credible_causal_SNPs_at_Cardio-MetaboChip_BP_fine_mapping_regions
Caption: **Supplementary Tables 1-3**
Genes (15): ADAMTS9 ADM ATP2B1 CABCOCO1 EBF1 FGF5 HFE JAG1 MECOM PLCD3 PLCE1 PLEKHA7 SH2B3 SLC39A8 ZC3HC1

Column: NIHMS810971-supplement-3.xlsx-sT14_eSNPnonwholeblood-Unnamed_1
Caption: **Supplementary Tables 1-3**
Genes (9): ADM FGD5 HRH1 MAP4 MDM4 PLCD3 PSMD5 SLC4A7 ULK4

Column: NIHMS810971-supplement-3.xlsx-sT14_eSNPnonwholeblood-Unnamed_3
Caption: **Supplementary Tables 1-3**
Genes (19): CLCN6 CYP1A1 DCAKD DHX30 FES LFNG MAP4 MDM4 MEGF9 MTHFR NMT1 PHF19 PIK3C2B PSMD5 SLC4A7 SWAP70 ULK3 ULK4 VGLL4

Column: NIHMS810971-supplement-3.xlsx-sT15_eSNPswholeblood-Unnamed_1
Caption: **Supplementary Tables 1-3**
Genes (9): ADM HFE MAP4 MDM4 NCAPH PLCD3 PNPT1 PSMD5 ULK4

Column: NIHMS810971-supplement-3.xlsx-sT15_eSNPswholeblood-Unnamed_3
Caption: **Supplementary Tables 1-3**
Genes (22): ADM CAPZA1 CFAP36 CLCN6 CRIP3 CSK DCAKD FBXW2 GUCY1A1 HFE MAP4 MDM4 MOV10 MTHFR NMT1 PHF19 PSMD5 SWAP70 TMEM127 ULK3 ULK4 ZNF318

Column: NIHMS810971-supplement-3.xlsx-sT20_SNPs_enriched_blood_vessel-Unnamed_1
Caption: **Supplementary Tables 1-3**
Genes (38): ADAMTS8 ADAMTS9 ADM ADRB1 ATP2B1 CABCOCO1 CACNB2 CASZ1 CHIC2 DBH EBF1 ENPEP FGD5 GOSR2 HFE HIVEP3 KCNK3 LRRC10B MDM4 MECOM NCAPH NOS3 PDE3A PIK3CG PLCD3 PLEKHG1 PNPT1 PSMD5 RAPSN RSPO3 SETBP1 SH2B3 SIPA1 SYNPO2L TRIM36 ULK4 UMOD ZNF652

Column: NIHMS810971-supplement-3.xlsx-sT23_FAIRE-Supplementary_Table_23_FAIRE_analysis
Caption: **Supplementary Tables 1-3**
Genes (10): ADAMTS9 ADM ATP2B1 CABCOCO1 EBF1 JAG1 MECOM PLCE1 SH2B3 ZC3HC1

Column: NIHMS810971-supplement-3.xlsx-sT24_NONEUR_meta-Unnamed_1
Caption: **Supplementary Tables 1-3**
Genes (45): ADAMTS9 ADM ADRB1 AGT ARHGAP24 ATP2B1 CABCOCO1 CACNB2 CASZ1 CSNK1G3 DBH EBF1 ELAVL3 FGD5 FGF5 GOSR2 HFE HIVEP3 INSR JAG1 KCNK3 LRRC10B MAP4 MDM4 MECOM NCAPH PDE3A PIK3CG PLCD3 PLCE1 PLEKHA7 PLEKHG1 PNPT1 PSMD5 RSPO3 SETBP1 SH2B3 SIPA1 SLC39A8 SLC4A7 SYNPO2L TRIM36 ULK4 ZC3HC1 ZNF652

Column: NIHMS810971-supplement-3.xlsx-sT27_Genes_at_new_loci-Supplementary_Table_27_Genes_at_new_BP_loci_using_DEPICT
Caption: **Supplementary Tables 1-3**
Genes (14): ADAMTS9 CSNK1G3 DBH ELAVL3 FGD5 HIVEP3 INSR LRRC10B PNPT1 PSMD5 RAPSN SETBP1 TRIM36 ZC3HC1

Column: NIHMS810971-supplement-3.xlsx-sT27_Genes_at_new_loci-Unnamed_5
Caption: **Supplementary Tables 1-3**
Genes (14): CHST12 CSNK1G3 ELAVL3 FGD5 HIVEP3 INSR LRRC10B MX2 MYBPC3 PPP4R3B PSMD5 SETBP1 TRIM36 ZC3HC1

Column: NIHMS810971-supplement-3.xlsx-sT27_Genes_at_new_loci-Unnamed_6
Caption: **Supplementary Tables 1-3**
Genes (10): CFAP36 CSNK1G3 FGD5 HIVEP3 INSR LRRC10B MX2 PRKCSH SLC39A13 ZC3HC1

Column: NIHMS810971-supplement-3.xlsx-sT27_Genes_at_new_loci-Unnamed_7
Caption: **Supplementary Tables 1-3**
Genes (5): DBH FBXW2 ODAD3 PPP4R3B RAPSN

Column: NIHMS810971-supplement-3.xlsx-sT27_Genes_at_new_loci-Unnamed_8
Caption: **Supplementary Tables 1-3**
Genes (5): NR1H3 PNPT1 PSMD5 SARDH SIK1
